Paper: PMC11408339
Gene lists read by software from the paper's tables and supplementary files (Rummagene). Names were converted to human gene symbols, whatever the organism studied; row order is not kept.

Column: Table_1.XLSX-USR_with_z_scores-Upstream_Regulator
Genes (75): DSCAML1, IFNG, TP73, PTEN, IL6, DIO3, IL1B, APP, KDM5B, APC, AGT, STAT4, HGF, TGFB1, STAT3, MYB, PPIF, NOTCH1, TP53, ADCYAP1, SOX2, MET, CREB1, WBP2, TAFAZZIN, SOX9, RETNLB, ID2, CTSG, MYCN, GDF2, ESR2, CSF3, RUNX1, GATA3, TCF3, LMO2, SMARCA4, TNF, CD40, CST5, TCF7L2, ERBB2, HNF4A, MTOR, SMAD3, RARA, CLOCK, HIF1A, BMP2, WNT3A, VDR, IKZF1, ARID1A, SYK, EPO, BMP4, CASR, LDB1, CTNNB1, NR3C1, FOXA1, GATA4, KLF4, IGF1, PGR, NTRK1, NUPR1, ESR1, CEBPA, GLI1, STAT5B, NKX2-3, POU5F1, DSCAM

Column: Table_1.XLSX-Cytokine_USRs-Upstream_Regulator
Genes (6): WNT3A, IL1B, EPO, IL6, IFNG, TNF

Column: Table_2.XLSX-USRs-Upstream_Regulator
Genes (611): CD3E, LONP1, HOXA10, HMGA1, KAT2A, NR1H4, ZBTB16, RRAS2, TCF12, CHUK, C3AR1, EGR2, RXRB, SNAI1, NRG1, NFKB1, EOMES, SPARC, DACH1, TWIST1, DSCAML1, SREBF1, ATP8A2, GRIN2A, IL7R, LIF, IL1B, ITK, DSCAM, ELL2, THBS4, POU2AF1, MIF, WNT5A, STAT1, CSF1, IL17A, GATA4, SP1, ERBB4, CD4, NR1I2, JUN, ID2, ACSL4, CST5, IL7, ZC3H12A, RUNX1, TRAF3, RNF187, FOXA2, TEAD4, KLF2, FOXO3, VEGFA, NFE2L2, IL18, HES1, MAP2K5, TSC2, MAGI1, PRKN, OAT, ZAP70, H1-6, NFKB2, RET, GATA1, NKX2-5, UBA1, PF4, HDAC5, MAP2K3, MAPK14, WNT16, PRMT1, TXNIP, EDN1, CDKN1A, HTT, SERPINE1, INSIG1, DICER1, MYOD1, TP63, BACH2, AKT1, TRIB3, ODC1, S100A9, ATG5, PRKACA, HAVCR2, VDR, ATF3, IL1A, LMO2, BCL6, ELAVL1, MAP2K1, PPP3R1, POU2F2, ETS1, TLR9, SPOP, ETV5, MAVS, TEAD1, S100A8, TGM2, PKD1, COL18A1, ESR2, EP300, CTH, IKZF2, CEBPD, PTH, ETV6, BAX, HAVCR1, DIO2, GLI2, HLX, GNAS, PLAG1, TLR7, HSD11B1, MEF2C, MACROH2A1, MDM2, SMARCA4, SYK, IFIH1, HOXA3, PRL, SERPINA1, SIX1, HSF2, ESRRA, BCL2L1, SMAD2, ZC3HAV1, PSMB11, PTGS2, NOTCH4, TBX21, DDIT3, MYO6, DNMT3A, OGA, KCNJ2, IL3, PTK2, IPMK, CLOCK, PDK1, AKT3, YY1, SHC1, APP, TWIST2, HELLS, TNFSF10, TNFRSF1B, DNMT3B, ERG, MYOCD, LTBR, CNGA3, IRS1, AIP, CREM, FOXO1, BTK, PIK3R1, SIX2, MAP3K8, ACOX1, HEY2, NOTCH2, PSEN1, GPX1, RBL2, SKIC2, FGFR2, CHADL, FGF2, IL24, ANGPT2, CDKN1B, CALR, MAPKAPK2, FMR1, PRNP, FOXP1, STEAP3, FGF1, TNFSF12, FBXW7, CFB, ARNT2, CLU, RNF5, MAPK7, NOX4, DLL4, SRF, PRKAA2, KDM5B, BAK1, PAK2, EPO, NANOG, LGALS1, TNFSF11, MKNK1, METTL3, IL2, HSF1, CREBZF, WNT1, CXCL8, CX3CL1, CAPN6, MRTFB, EPAS1, RARA, IL10RA, ATF6, TGFBR2, STAT3, HSPA9, LDB1, SALL4, UCHL1, SQSTM1, GH1, NR0B2, TREM1, ADIPOR1, SCD, LYN, TNPO3, MEF2D, FBXO32, CD44, MYCN, SLC15A4, NFKBIA, NCOA5, SKIL, MMP9, CSF3, HGF, TNFRSF8, MFAP5, BHLHE40, EIF4EBP1, SPHK1, WT1, GMNN, EGF, TMBIM6, FGF21, CREB1, CTSG, MYRF, TPH1, MUC1, CMTM3, SESN2, DIO3, THRA, YBX1, YTHDF1, BDNF, GLI1, PPIF, RELB, ADAM17, SFRP1, MED1, MAP3K14, ELF4, ERN1, PRKCQ, IL4R, SMAD7, NFATC2, SMAD1, RPL22, RHOA, SGPP2, AR, KDM5A, POLR2M, CXCL12, SMARCB1, FOXO4, NCOA3, ERBB3, ASCL1, PTP4A1, ITGB2, NRAS, IL13, IGF1, SOX4, HRAS, NFIC, CXCR4, ESRRB, TCF3, EZH2, HOXA7, RGS2, SOX11, NCSTN, CLEC10A, DDX25, TET2, NTRK1, RIPK2, SMARCA5, HSP90B1, NFAT5, MAPKAPK3, FLT3LG, TGFB2, EGR3, THRB, CHD4, CTNNB1, TLR4, NUPR1, STUB1, MTOR, NR1I3, TCF4, TGS1, GPR174, HAS2, HMOX1, NOTCH1, MTA3, SMAD4, POU4F1, GCG, CITED2, FN1, ATF4, IFNGR1, TFRC, ELOVL3, IL10, CD2, MAP2K4, APC, NLRX1, CEBPA, BMI1, NFATC1, MYB, PGR, MTA1, NEUROG1, IFNA2, VHL, LEF1, BRCA1, APLN, INS, IL6, NR3C1, PIWIL4, ARNT, ERBB2, KAT5, STAR, STAT5A, EBF1, PDX1, RPL13A, IFNG, TGFB1, PTPRJ, MAP3K1, USP22, FGFR1, FOXA1, CD5, NEUROG3, TOX, MET, IL5, ID3, TERT, IRF8, COP1, NKX2-3, MAPK1, NUMB, IL22, PIN1, STAT6, KLF3, SNCA, EIF5A2, FFAR3, TOB1, GPER1, CASR, FGFR3, NGF, QKI, CCAR2, HSPA5, TGFA, ID1, CYBB, TFAP2C, RNF20, IGF1R, PLAU, PRKCA, HIF1A, EGLN1, CCND1, IL21, IKZF1, SP3, ITPR2, PAX5, FHL2, FOXP3, IL33, E2F1, INHA, CEBPB, ARID1A, IL4, RIGI, ALOX5, FREY1, FOS, POU5F1, BMP4, KRAS, EIF4E, TGFB3, FASN, IL15, HDAC2, SYVN1, PTGER4, WBP2, CDK5, BCAP31, TNF, NCOA2, EGR1, CALCA, SND1, STING1, GLI3, CASZ1, BRD2, PLOD1, TP53, ANXA1, PRKAA1, RAF1, RXRA, GPAT4, CD28, HNF1B, AKT2, TP73, MAPK8, CREBBP, STAT4, IRF4, MSC, SEL1L, F2, CD24, SIRT3, CREB3, LLGL2, RETNLB, FAS, MYD88, PLA2G10, SPIB, EPHX2, BMP2, SELENOS, EIF2AK2, TBK1, AHR, BATF, GRN, LMNA, VCAN, RARB, BNIP3L, ESR1, ADCYAP1, KLF6, PML, TBX5, TRAF2, HIVEP1, SPI1, SMARCC1, MRTFA, CDK19, HFE, DLL1, SOX2, ATIC, THEM6, FGF7, CSF2, TEAD3, NOTCH3, KDM1A, XBP1, MSTN, PPARG, TAL1, CAV1, BMPR1A, SHH, TAFAZZIN, KLF5, CETP, FDX1, KMT2A, LIPE, GFI1, SATB1, STK11, TBX2, NR1H3, GSK3B, GATA2, LAMA4, PRKCE, CD36, NR5A2, RELA, TIA1, RBPJ, IKBKB, PPARGC1A, AGT, TIMP1, BRD4, METTL14, POR, ROCK2, CDKN2A, RCN3, GNAQ, TGFBR1, TNFSF13B, WNT3A, ABL1, TNFRSF1A, KL, PPP2CA, CD40LG, CD38, GATA6, MYC, CD40, STAT5B, PTEN, DUSP1, REL, PARP1, TRIM38, KLF4, INSR, IGF2BP1, EBI3, EGFR, ATP2B2, GATA3, NR4A3, SAMSN1, EIF2AK3, NPM1, SPRY2, BMP6, GDF2, IFITM3, COPS5, RB1, PRDM1, HNF4A, CHD8, TRAPPC1, HDAC1, SMAD3, CGA, SIRT1, SLC13A1

Column: Table_2.XLSX-USRs_with_z_scores-Upstream_Regulator
Genes (597): CD40LG, CHD4, TMBIM6, TP73, HAS2, THBS4, NOTCH2, PRKCQ, NR1H4, TXNIP, GATA6, CALR, SERPINA1, KDM1A, FGFR2, IL5, CTH, MET, MRTFA, RARB, IKBKB, MKNK1, TFAP2C, PLA2G10, PPP3R1, CD4, WBP2, GRIN2A, KRAS, NCSTN, NOTCH4, TRIB3, HRAS, SERPINE1, LGALS1, GNAQ, ANGPT2, GATA3, PTPRJ, SLC15A4, CYBB, IGF2BP1, MTOR, IFNG, GFI1, TGFBR2, ATIC, NOTCH1, NGF, HSF1, YTHDF1, CTNNB1, RXRA, HLX, KLF6, FASN, NOX4, GPER1, FOXO1, CETP, TRIM38, UCHL1, IL4, NRAS, INSR, PPIF, INHA, MIF, GPAT4, FGF2, ADIPOR1, ESRRA, IFIH1, PTGER4, BCAP31, MAPKAPK3, HSF2, TNFRSF8, CTSG, ELF4, H1-6, CEBPD, CD24, TREM1, FOXO4, EIF2AK3, SPRY2, RUNX1, CREB3, TGFBR1, FBXO32, ID1, ATF4, GMNN, PAX5, HES1, MAGI1, NEUROG1, SIRT1, ELAVL1, TNFSF11, SPIB, MYO6, STAT4, VEGFA, AHR, FHL2, EIF2AK2, PPP2CA, DSCAM, HDAC1, BMP6, SMAD1, SND1, CGA, EBI3, IL18, IGF1R, ERG, CCAR2, STK11, EBF1, HNF4A, PRKN, CNGA3, BATF, FOXA2, BACH2, CSF2, SMARCB1, TAFAZZIN, NR3C1, FLT3LG, KLF5, SMAD2, NFATC2, SIRT3, APLN, CHADL, RARA, VHL, SREBF1, TAL1, RBL2, BRCA1, CD36, CXCR4, GSK3B, ZC3H12A, MYOCD, S100A9, OAT, IRF8, DLL4, SALL4, EOMES, MAP3K14, PTEN, COP1, CAV1, EPAS1, KMT2A, DLL1, PF4, EPHX2, DIO2, BMPR1A, ASCL1, YY1, APC, RRAS2, STAR, EPO, SPI1, GATA2, CDKN1A, FOXA1, NR1I3, CCND1, ABL1, IL7R, PSMB11, IRF4, XBP1, TP63, FDX1, POU5F1, EGFR, ZC3HAV1, NFIC, SAMSN1, ELL2, LONP1, IL1A, TP53, AKT1, MFAP5, FREY1, LIPE, RCN3, ID3, NANOG, TCF3, NFATC1, GCG, FAS, ACSL4, KCNJ2, ETS1, EIF4E, TRAPPC1, CD28, TWIST2, RETNLB, PTP4A1, PRDM1, POU2AF1, GLI2, MYC, GRN, E2F1, BMP4, TEAD4, TOX, CLOCK, NR1H3, ATP8A2, HSPA9, TBX5, NFAT5, PSEN1, SMAD3, ERN1, MYOD1, CDKN1B, WNT1, GATA1, SMARCA5, PPARG, MTA1, HSD11B1, TGFB1, POLR2M, EP300, TBK1, TBX2, MYCN, F2, SGPP2, NCOA3, STEAP3, NUMB, STUB1, SNAI1, IFNGR1, AIP, RNF5, IL6, FFAR3, ID2, HAVCR2, NCOA2, ARID1A, FGF7, HFE, TLR9, IFITM3, NCOA5, ATF6, COL18A1, METTL14, HIVEP1, IL33, WT1, FGFR3, CREB1, CFB, TSC2, PAK2, CX3CL1, ADCYAP1, BRD2, NFKB1, APP, MYB, HNF1B, CREBBP, STAT3, MUC1, SOX4, FGF1, STAT6, BDNF, CASR, HTT, COPS5, NR5A2, PRKCE, LTBR, CD38, PLAU, BMI1, LLGL2, SIX2, RNF20, THRA, ESRRB, TGM2, TBX21, IL10, ATG5, RELA, SYVN1, DUSP1, RIPK2, RPL22, TNFSF13B, PRKCA, PDX1, HGF, IL24, VDR, SEL1L, POR, RHOA, ROCK2, CD2, HDAC2, SCD, MYD88, KAT5, SPARC, LEF1, TLR4, SPHK1, MAP2K4, CXCL12, CHUK, C3AR1, CDK5, SMARCA4, ACOX1, GLI3, BCL6, BCL2L1, TNFRSF1B, PRNP, PLOD1, CASZ1, INSIG1, SKIC2, LDB1, DICER1, TNFSF12, GDF2, RIGI, BAX, TGS1, EGR2, AKT2, MSC, GPR174, TEAD3, GATA4, USP22, SHC1, SATB1, KDM5B, CMTM3, ETV6, ANXA1, AR, ESR2, MEF2C, KLF3, PARP1, SOX11, NTRK1, IKZF1, RNF187, NFKBIA, TET2, SPOP, NOTCH3, REL, ADAM17, PDK1, BAK1, CSF3, TNFRSF1A, VCAN, TOB1, PTK2, SP3, RB1, SIX1, HIF1A, FOXP1, ZAP70, WNT3A, NKX2-3, LMO2, AKT3, HEY2, NKX2-5, PRKACA, MTA3, NR4A3, IRS1, MMP9, EDN1, CD5, ERBB2, NEUROG3, ELOVL3, IL3, NR1I2, PPARGC1A, GLI1, TCF12, CALCA, PTGS2, MAPK8, MAP3K1, MAPK14, PIN1, PIK3R1, IL7, TRAF3, TEAD1, CSF1, IKZF2, MDM2, IL10RA, TNF, TGFB3, TNFSF10, PRMT1, SYK, IL4R, TIMP1, TFRC, EIF5A2, PIWIL4, CREBZF, HMGA1, CDKN2A, JUN, MED1, CLEC10A, IL17A, PRL, SHH, SOX2, CEBPA, BRD4, SNCA, HDAC5, STAT5A, TNPO3, NFE2L2, LAMA4, EGF, YBX1, ERBB3, FGFR1, MYRF, IL15, EGR1, LIF, GH1, OGA, PLAG1, FBXW7, IL2, GPX1, ITGB2, MAPKAPK2, WNT16, METTL3, UBA1, MRTFB, SMAD4, HOXA7, CEBPB, SESN2, SMAD7, PTH, TGFA, MAP2K5, CREM, ESR1, IGF1, ALOX5, TERT, RBPJ, HSPA5, DACH1, EGLN1, NR0B2, HSP90B1, PML, MAVS, IL1B, TRAF2, ERBB4, AGT, WNT5A, HAVCR1, FOXO3, CD40, BMP2, ATP2B2, SELENOS, ARNT, EZH2, DNMT3B, MSTN, NPM1, NUPR1, STING1, CD44, HELLS, CDK19, TCF4, CLU, RET, STAT1, ATF3, INS, LMNA, MAPK1, GNAS, SMARCC1, HOXA3, RGS2, EGR3, BNIP3L, IL21, SRF, PRKAA1, STAT5B, ODC1, NFKB2, TWIST1, POU4F1, EIF4EBP1, PRKAA2, HOXA10, ITPR2, ARNT2, NRG1, MACROH2A1, THRB, KLF2, KLF4, POU2F2, MAPK7, IFNA2, RXRB, MAP2K3, TLR7, SLC13A1, FOXP3, FOS, KAT2A, DNMT3A, QKI, SP1, RAF1, SKIL, TGFB2, IPMK, IL13, ITK, DDIT3, BTK, NLRX1, DSCAML1, CD3E, CHD8, RELB, SFRP1, ZBTB16, FGF21, THEM6, PKD1, FN1, MAP2K1, TPH1, KL, LYN, HMOX1, PGR, RPL13A, SQSTM1, BHLHE40

Column: Table_2.XLSX-Cytokine_USRs-Upstream_Regulator
Genes (40): CD40LG, TNF, EPO, PF4, IL15, CX3CL1, IL6, IL3, CMTM3, IL13, IL10, IFNG, IL7, IL33, WNT3A, WNT1, IL2, LIF, CSF3, CSF2, FLT3LG, TNFSF13B, TNFSF11, IL18, IL5, TNFSF12, TNFSF10, TIMP1, EBI3, CSF1, IL4, IL21, IL1B, EDN1, IFNA2, CXCL12, PRL, IL24, MIF, IL17A

Column: Table_4.XLSX-USRs-Upstream_Regulator
Genes (717): VHL, ADGRE2, TNF, PIWIL4, FBN1, KAT2A, FBXO32, ELK1, BMP6, VTN, KLF2, GFI1, HBEGF, EGLN2, PRKCE, CLOCK, STAT1, DICER1, EGF, RORC, PRKCA, VCP, SATB1, MYO6, DCN, STAT4, SIRT6, ERBB3, SLC15A4, SREBF1, CHUK, ICAM1, TET2, KITLG, NQO1, OGT, ARNT2, IL24, APP, ZBED6, TWIST1, PTGS1, DRD2, MAP3K1, E2F1, TAC1, MAP2K4, THBS4, EPCAM, JUNB, DLX1, TGFA, XDH, GCG, HDAC5, PROM1, INS, CGA, SERPINA1, FOXO4, TGFB3, CCN5, TGFB2, MKNK1, MNT, SCAP, NFATC3, ATF6, GATA6, CASR, ID1, HDAC8, B2M, CISH, NR3C1, FDX1, MAX, CIP2A, TCF12, CXCL12, ESR2, PTEN, OAT, PROC, KDM8, GDF2, PNO1, FLI1, SOCS1, TRAPPC1, TGFBR1, GAS2L3, SQSTM1, TGFB1, NSUN6, BHLHE40, RUNX1, JAK2, FGFR1, HTT, NPY, MACROH2A1, HNRNPU, IL4, JUN, A2M, LIPE, FGF1, RCN3, BACH1, TLR9, HIPK2, MAPK9, IL6, IFITM3, NKX2-3, FOXO1, NR4A3, ACTL6A, CBFB, TGS1, SMAD2, ID2, NOS1, TSPO, F2R, MSI2, MFSD2A, EBI3, YAP1, ELOVL3, INSIG1, BMAL1, HDAC4, TRAP1, FAT1, EPHX2, ODC1, BCL3, ESR1, ANGPT2, CAPN6, REST, GRIN2A, CD40, NCOA1, HMG20A, CTNNB1, CDK5, KLF15, IFNG, FLT1, NCOR1, BCL2, ESRRB, IL7, TWIST2, TEAD2, MYF6, OVOL1, SH3TC2, TP73, PTH, CDX2, GH1, DLL1, CHADL, GNAS, MAGI1, MAPK1, MANF, PSEN1, SP3, COPS5, IL1B, IPMK, KIF3A, IFNGR1, NFKBIB, IRF6, MYOCD, IFNA2, NUMB, TP53, PPARGC1B, LRP1B, CSF2, CITED2, TARDBP, DIO2, CREB1, EIF4E, ANXA1, ACVR1C, TRPC1, IFT88, AURKA, RHOA, MYOD1, ASCL1, CCL5, FGFR4, SMARCA5, BNIP3L, MMP9, USP36, SIM1, ZAP70, ARG1, APC, ZC3H12A, YBX1, TNFSF13B, CCL11, ILKAP, RBPJ, DKK1, CSHL1, IL27, HSD11B1, IL6R, TRIM28, SYK, ADORA2A, INHA, MYC, PGR, TNFSF11, HMOX1, EGR2, TG, CAV1, GLI3, AURKB, CHD4, SMAD7, TCF3, PML, FASN, ARHGAP31, SSTR2, SAFB, F2, CTCF, RARA, SERPINF1, KDM5B, SPARC, THEM6, LIF, JAG1, HGF, SPI1, PRKCB, IL3, TXNIP, FN1, RAF1, SOX9, PF4, NOX4, GPR15LG, FOXP3, TEAD1, PTGS2, KMT2A, SMAD3, IL32, THRA, ITCH, BTRC, CTSG, IKZF3, PPARA, DDX5, PPARG, RARG, ERN1, LGR4, TRA2B, BMP10, PRDM1, RNF187, USP19, SMARCA4, MED1, NCOA5, PRMT1, IL1RN, DSCAML1, THBS2, IL13, PKD1, CTNNBIP1, JAK1, TERT, MAP3K14, SCARB1, MTTP, ARID1A, CREM, TAFAZZIN, TOB1, EDN1, SERPINE1, CX3CL1, PKM, SP110, KRAS, BRCA1, WFS1, HSF1, POR, TLR4, HDAC1, NR1H4, PRKAA2, TSC22D3, GADD45A, GPS2, GLI1, TBX2, SELP, TNFRSF9, PDPK1, DUSP1, WNT1, RNF20, STEAP3, LLGL2, PLOD1, BACH2, IRAK1, TET3, CD28, ACE2, PLAU, PPIF, NFAT5, BAG1, ATG7, TEAD3, H1-6, VDR, PTX3, EIF5A2, IL15, TCF4, FOXA2, ETS1, NFKB2, OGA, AGER, FOSL1, KL, DLK1, PTGER4, CAMP, ATP8A2, LIN28A, RUNX3, CALR, HNF1A, SKIC2, TBK1, HAVCR1, ERBB2, TAL1, FGF21, ANGPT1, NR3C2, CLEC4A, IL18, BCL6, PTK2, BTK, GRIN1, RELA, RRAS2, TRAF3IP2, IL11, DDB1, ERBB4, CLEC4G, BDNF, STK40, SNAI1, MYCN, KLF6, PIN1, CD24, PTN, SHH, GNAQ, EPO, PTPN11, ATF2, ANLN, POLR2M, TEAD4, LCK, IL5, GPR174, EPHA2, TREM1, KDM3A, KLF5, NDRG1, PADI4, RELB, FAS, MAP4K4, RASSF1, C5, PTPN6, IRF2, NR0B2, RPTOR, MYD88, CYBB, NOTCH3, EGFR, LEP, CCN1, NR1I3, FGFR2, PPRC1, GATA1, NPR1, EGLN1, CDK19, LDB1, MAP2K1, MTA1, HIF1A, INSR, ACOX1, TET1, KDM1A, MAPK3, ROR1, BRD2, NOTCH1, THRB, DCAF1, EP300, PRNP, PRKCD, IL2, CCAR2, RPL22, MDM2, TLR3, PLG, FOXC2, GIP, PARP1, CSF3, ATM, ATF3, ZEB1, KAT2B, HSPB1, EZR, CMTM3, NFE2, DSCAM, FOXP1, VEGFA, PTPN1, S100A8, MEF2C, NR4A1, MRTFA, SLC13A1, STAT5A, CRBN, SOX2, NOS3, NAMPT, NFE2L2, SCD, HSPA5, TOX, ATIC, MYB, LIN28B, FGF2, IL17A, MAPK14, TRAF3, CIITA, NUPR1, CD44, HNF4A, DNMT3A, WWTR1, DDIT3, F7, HMGB1, ATF4, NFYA, RET, GNA11, PIK3R1, IL21, HCAR1, APOE, TFAP4, PDX1, NFKB1, RNF5, REL, BMP4, THPO, PRKN, ADIPOQ, NR1H3, QKI, LEPR, PRL, TFRC, WNT3A, NFIC, DNMT1, GSK3B, CSF1, CLEC10A, ILF3, SYVN1, FOXO3, MECOM, PAK2, STAR, UCHL1, ARID2, SOAT1, POU5F1, PXDN, NFKBIA, DIO3, GPER1, S100A9, SGPP2, SOCS3, MEN1, NGF, CD3E, GLI2, FOXC1, STAT3, NCSTN, WT1, BAHCC1, TRIB3, SND1, ATP2B2, TWF1, OVOL2, CEBPB, NRG1, KLF4, APLN, TLR2, MEF2D, HES1, STAT6, LEF1, MSTN, USF1, FOXL2, ID3, CLU, VCAN, ESRRA, SIRT3, PHACTR1, WBP2, XBP1, HSF2, MAP2K5, ROCK1, SNCA, FOXA1, MYOG, LYN, NTRK1, POMC, PAK1, IL10, TGFBR2, NPM1, NCOA3, TRH, SP1, TCF7L2, YY1, F2RL1, NCOA2, TLR7, DDX25, CASZ1, LGR5, PRKAA1, CAMK4, FOS, TFAP2C, NLRP3, BMP2, COL18A1, HOXA10, EIF2AK2, AIP, CCN2, CREBBP, RB1, PITX2, AR, IKBKB, PCSK9, ASAH1, PLCG2, FURIN, ERG, HFE, MAP3K8, IL33, MRTFB, LGALS1, AHR, ZMPSTE24, LRP6, MET, NR1I2, CDKN1A, CCL2, NME1, IGF2BP3, APEX1, SPHK1, CDKN2A, ELL2, ITGB1, IRF4, RARB, MAPK7, PLA2G10, OSM, NFATC2, NLRX1, SPIB, EIF2AK3, ISLR, OTUB1, SMAD1, RUNX2, MAOA, HRAS, RBL2, CD40LG, CREB3, INHBA, PPARGC1A, TNFRSF1A, CRH, MUC1, IL1A, EGR1, GATA2, ATG5, TP63, BRD4, GRN, FGFR3, NR5A1, SETD2, SIRT1, CDKN1B, EZH2, SPRY2, IKZF1, TNFSF12, TSC1, ELAVL1, SALL4, PBRM1, IRF8, STAT5B, LCN2, ZNF281, EPAS1, ABCA1, SMAD4, SRF, GSTO1, FBXW7, ELF4, ARNT, LIPA, AGT, SREBF2, EIF2AK4, MAPK8, SGK1, LMO2, GDNF, EHMT1, IGF1, KLF11, RAC1, METTL3, TIMP1, RORA, STK11, PRKACA, CD38, PMP22

Column: Table_4.XLSX-Cytokine_USRs-Upstream_Regulator
Genes (51): IL33, CSF1, CMTM3, WNT1, IL7, IL17A, IL18, IL4, IL6, IL1A, CCL5, TNFSF11, PF4, C5, TIMP1, IL32, IL21, CX3CL1, IFNG, CSF3, PRL, TNF, CD40LG, IL13, IL5, IL1B, THPO, IL3, TNFSF13B, EBI3, LIF, IL15, IL11, TNFSF12, IL24, IL10, IL27, IFNA2, CRH, NAMPT, CXCL12, EPO, WNT3A, CSF2, OSM, CCL2, IL1RN, IL2, EDN1, GPR15LG, CCL11
